Gene lists read by software from the paper's tables and supplementary files (Rummagene). Names were converted to human gene symbols, whatever the organism studied; row order is not kept.

Genes (5): BGLAP DMP1 DSPP GAPDH VEGFA
Column: SCT3-6-2126-s001.docx-0-Gene
Caption: Supporting Information  Click here for additional data file

Paper: PMC5702518
